Paper: PMC6567473
Source: Rummagene, which extracts columns of genes from supplementary tables. Genes are given as human symbols even where the study used another organism, and not in the table's order.

Column: 13287_2019_1275_MOESM1_ESM.docx-1-CD_marker
Caption: other acknowledged HSC’s immunologic characteristics, including the presence of CD90 and absence of CD45RA [4**1**]  Table S1. Proportion and absolute number of CD34+CD38-CD90+CD45RA-CD49f+cella. Table S2. Immunophenotyping oftotal cells derived from ex vivo expansion of human UCB CD34+Cells in HEMa. Figure S1. Recovery of white blood cell(WBC)in primates over the course of autologous transplantation. Figure S2. Recovery of platelet (PLT)in primates over the course of autologous transplantation. Figure S3. Recovery ofneutrophil (NEU) in primates over the course of autologous transplantation. Figure S4. Recovery of lymphocyte (LYM) in primates over the course of autologous transplantation. (DOCX 274 kb)
Genes (7): PTPRC, CD14, FUT4, CD19, TFRC, ITGA2B, CD34
